Source: Rummagene, which extracts columns of genes from supplementary tables. Genes are given as human symbols even where the study used another organism, and not in the table's order.

Genes (10): NRIP1, PRDX6, RYR3, KLHL20, SLC19A2, IFNAR2, EGFL7, MIF, ZNF518B, ADAMTS1
Column: mp2015163x1.doc-1-Gene
Caption: Click here for additional data file

Genes (9): CABIN1, TTC3, NRIP1, APP, AJM1, DSCAM, SYNJ1, ITSN1, GRIN1
Column: mp2015163x1.doc-3-Gene
Caption: Click here for additional data file

Genes (11): KCNJ15, CLIC6, KCNE2, CLIC3, RYR3, GABRG3, KCNJ6, KCNE1, CHRNA7, GRIK1, GRIN1
Column: mp2015163x1.doc-6-Gene
Caption: Click here for additional data file

Genes (11): CCT8, ATP10A, GPC5, ATP5PF, CBS, ABCC6, UPB1, ATP5PO, GPT2, GPC6, ATP1B1
Column: mp2015163x1.doc-7-Gene
Caption: Click here for additional data file

Genes (14): RYR3, KCNJ6, CHRNA7, SLC2A11, KCNE1, ATP5PF, GABRG3, GRIK1, CLIC6, CLIC3, KCNJ15, GRIN1, ATP5PO, SLC37A1
Column: mp2015163x1.doc-8-Gene
Caption: Click here for additional data file

Paper: PMC4820035
